Source: Rummagene, which extracts columns of genes from supplementary tables. Genes are given as human symbols even where the study used another organism, and not in the table's order.

Genes (24): STUB1, DAXX, NUP35, CETN1, FKBP4, SLC52A3, CRYAB, NUP210, FGF1, DNAJB6, CDKN1A, NUP42, EP300, EIF2S1, CREBBP, NUP205, NUP50, HSPH1, PDCD6, PTGES3, ARPP21, TFEC, SLU7, DHX36
Column: ccr-24-2386_supplementary_tables_s1-s13_suppts1-ts13.docx-2-POM121C

Genes (22): HSP90AA1, GSK3B, DNAJC2, HSPA1L, HSPA6, HDAC2, CHORDC1, NUP188, HTRA2, MTOR, HSPA1B, HSPA1A, HSBP1, HSF1, NUP62, HMOX1, SIRT1, HSPB8, SCARA5, MYOF, HSPA8, HSP90AB1
Column: ccr-24-2386_supplementary_tables_s1-s13_suppts1-ts13.docx-2-NUP160

Genes (23): HIKESHI, NUP88, PRKACA, IL1A, NF1, NUP43, NUP133, MAPT, ATM, NUP98, IRAK1, DNAJB1, ATXN3, ANO1, ATP2A2, HSBP1L1, LYN, NUP54, IER5, ATR, POLR2D, NDC1, CXCL10
Column: ccr-24-2386_supplementary_tables_s1-s13_suppts1-ts13.docx-2-HSPD1

Genes (23): RPA2, PTGS2, DNAJC7, CCAR2, NUP107, TRPV1, THBS1, SUMO1, RPA1, VCP, ST8SIA1, TRPV4, TPR, RBBP7, MAPK3, MLST8, RPA3, RANBP2, TCIM, SEC13, RPTOR, BAG1, STAC
Column: ccr-24-2386_supplementary_tables_s1-s13_suppts1-ts13.docx-2-MAPK1

Genes (24): PDCL3, NUP37, BAG2, NUP153, AKT1S1, RAE1, POM121, CAMK2B, NUP155, CD34, CAMK2A, BAG4, NUP93, CLPB, NUP58, SEH1L, BAG5, CAMK2D, NUP214, MAPKAPK2, CAMK2G, NUP85, AAAS, BAG3
Column: ccr-24-2386_supplementary_tables_s1-s13_suppts1-ts13.docx-2-YWHAE

Genes (8): KLK2, CDC73, RPLP0, KLK3, FKBP5, GAPDH, TMPRSS2, B2M
Column: ccr-24-2386_supplementary_tables_s1-s13_suppts1-ts13.docx-4-Gene_target

Genes (6): KLK2, FKBP5, TMPRSS2, CHRNA2, KLK3, ANKRD30B
Column: ccr-24-2386_supplementary_tables_s1-s13_suppts1-ts13.docx-5-Gene_target

Paper: PMC11911806
